Paper: PMC13617653
Source: Rummagene, which extracts columns of genes from supplementary tables. Genes are given as human symbols even where the study used another organism, and not in the table's order.

Column: ijbsv22p7533s1.pdf-6-Gene
Genes (28): BLOC1S5, BYSL, CCDC59, CLSPN, DLGAP4, ENG, FBN1, FSAF1, FSTL1, GNS, GPC1, GSTO1, GYG1, HEG1, HPSE, MRPL17, MRPL51, NPC2, PARN, PHLDA1, RPS19BP1, RRP36, SLX9, SURF6, TPBG, UTP11, UTP14A, WDR46

Column: ijbsv22p7533s1.pdf-7-MRPS6
Genes (30): AAMDC, ABL1, ANKHD1, ARPP19, ATF1, ATOX1, BCAT1, CTSL, FKBP1A, GNPDA1, HLX, MAP1A, MRPS18C, MT1X, MT2A, PFAS, PLAT, PNP, PRCP, PRSS23, PSMB2, RBM34, SBDS, SRXN1, TFPI2, TMUB2, TWSG1, UBAP2, WASL, ZCCHC9

Column: ijbsv22p7533s1.pdf-8-CKS1B
Genes (30): ATF3, ATP6V1C1, BID, BTF3, CAMK2G, CAMSAP2, COL12A1, CORO1C, DBI, DNAJB9, DTD1, EEF1E1, EZH2, GLRX, GNL3L, GSS, HSPA1B, HSPA5, ISG20L2, KIAA1671, KLF4, LAMB2, LAMC1, PHF8, PTX3, RRN3, STK31, TAF11, WDR12, WRAP53
